Source: Rummagene, which extracts columns of genes from supplementary tables. Genes are given as human symbols even where the study used another organism, and not in the table's order.

Genes (43): SLC16A11, SLC43A3, SLC31A1, SLC25A5, SLC2A8, SLC27A5, SLC27A4, SLC2A4, SLC7A11, SLC7A8, SLC39A14, UCP1, SLC25A10, SLC25A28, SLC2A5, SLC19A1, SLC10A1, SLC17A9, SLC25A1, SLC16A13, SLC6A4, SLC35A1, SLC15A1, SLC22A12, SLC13A5, SLC25A47, SLC5A2, SLC27A2, SLC27A1, SLC22A4, SLC5A1, SLC2A1, SLC6A14, UCP2, SLC67A1, SLC22A5, SLC16A1, SLC10A2, UCP3, SLC9A1, SLC2A2, SLC2A9, SLC5A5
Column: JCTH-13-233.nxml-Table_1-Gene

Genes (32): SLC17A9, SLC10A2, SLC43A3, SLC22A4, SLC27A4, SLC2A2, SLC25A5, SLC7A11, SLC22A5, SLC22A12, SLC16A11, SLC5A10, UCP1, SLC16A13, CIC, SLC27A5, UCP2, SLC9A1, SLC5A2, UCP3, SLC5A1, SLC39A14, SLC27A2, SLC6A4, SLC13A5, SLC2A1, SLC10A1, SLC15A1, SLC27A1, SLC2A5, SLC7A6, SLC2A4
Column: JCTH-13-233.nxml-Table_1-Protein

Genes (28): SLC25A46, SLC17A9, SLC39A14, SLC23A2, SLC38A1, SLC2A2, SLC16A1, SLC2A8, SLC25A28, SLC27A5, UCP1, SLC22A4, SLC22A3, SLC25A3, SLC1A4, SLC25A47, SLC2A4, SLC27A4, SLC2A1, SLC5A2, SLC1A5, SLC9A1, SLC7A11, SLC5A1, SLC10A1, UCP2, SLC29A1, SLC25A1
Column: JCTH-13-233.nxml-Table_2-Gene

Genes (21): SLC7A11, UCP2, SLC27A5, SLC17A9, SLC23A2, SLC1A5, SLC10A1, SLC9A1, SLC27A4, CIC, SLC22A4, SLC5A2, SLC2A1, SLC38A1, SLC1A4, SLC39A14, SLC5A1, UCP1, SLC29A1, SLC2A2, SLC2A4
Column: JCTH-13-233.nxml-Table_2-Protein

Paper: PMC11894391
